Source: Rummagene, which extracts columns of genes from supplementary tables. Genes are given as human symbols even where the study used another organism, and not in the table's order.

Genes (17): C8orf88 CNN1 COX7A1 DES FHL1 FILIP1 GPRASP1 KCNMB1 LMOD1 MGP MSRB3 MYH11 MYL9 MYLK PRELP RBMS3 TAGLN
Column: jcav11p3041s2.xlsx-Table_S2-name; jcav11p3041s2.xlsx-Table_S2-shared_name
Caption: Supplementary table 2  Click here for additional data file

Genes (473): ABCA6 ABI3BP ACKR1 ACTA2 ACTC1 ACTG2 ADAMTS1 ADAMTS5 ADAMTSL3 ADGRA2 ADGRD1 AEBP1 AGTR1 AKAP12 ALDH1A3 ALDH1B1 AMPH ANGPT1 ANGPTL1 ANGPTL2 ANKRD35 ANTXR2 AOC3 AP1S2 APOD APOLD1 AQP1 ARHGEF26 ASB2 ASPN ATL1 ATP1A2 BAG2 BARX1 BCHE BGN BHMT2 BICC1 BNC2 BOC C11orf96 C14orf132 C1QTNF2 C1QTNF7 C3orf70 C7 C8orf48 C8orf88 CALD1 CAP2 CARTPT CASQ2 CAV1 CAVIN1 CAVIN2 CAVIN3 CBX7 CCDC146 CCDC50 CCDC80 CCDC9B CCL21 CDC42EP3 CDH11 CDH19 CDO1 CFL2 CH25H CHODL CHRDL1 CHRDL2 CHRNA3 CILP CLMP CNN1 CNRIP1 CNTN1 CNTN4 COL14A1 COL15A1 COL16A1 COL1A2 COL21A1 COL3A1 COL5A1 COL6A2 COL6A3 COL8A1 COL8A2 COLEC12 COX7A1 CPE CPED1 CPXM2 CRISPLD1 CRYAB CSPG4 CSRP1 CTNNAL1 CTSK CXCL12 CYP1B1 CYS1 DAAM2 DACT1 DCLK1 DCN DDR2 DDX3Y DES DIO2 DIP2C DIRAS3 DKK3 DNAJB5 DOK5 DORIP1 DPT DPYSL3 DSTN DZIP1 ECM2 ECRG4 EDNRA EFEMP1 EFEMP2 EFS EIF1AY ELOVL4 EMCN EMILIN1 EML1 EMP1 ENOX1 EOGT EPHA3 EPHA7 FABP4 FAM13B FAM13C FAT4 FAXC FBLN1 FBLN2 FBLN5 FBN1 FBXL22 FBXL7 FBXO32 FERMT2 FEZ1 FGF2 FGF7 FHL1 FHOD3 FIBIN FILIP1 FILIP1L FKBP14 FKBP7 FLNA FLNC FMO2 FNDC1 FOXF1 FRMD6 FRZB FSTL1 FXYD6 GAS1 GASK1A GEM GHR GJA1 GJC1 GLRB GLT8D2 GNAL GNG11 GPC6 GPM6A GPM6B GPRASP1 GREM1 GREM2 GRP GUCY1A1 GUCY1B1 HACD1 HDGFL3 HLF HMCN1 HOXA2 HOXA5 HSPA2 HSPB1 HSPB2 HSPB3 HSPB8 HTR2A HTRA1 ID4 IGF1 IGFBP4 IGFBP5 IGFBP6 IGFBP7 INMT IRAG1 ISL1 ISLR ISM1 ITGA1 ITGA7 ITGB1BP2 ITGBL1 ITIH5 JAM2 KCNE4 KCNJ8 KCNMA1 KCNMB1 KCNT2 KDM5D L3MBTL3 LAMA2 LAMP5 LASP1NB LGALS1 LHFPL6 LIMS2 LMOD1 LOC728392 LOXL1 LRCH2 LRFN5 LRRC17 LRRC32 LRRN4CL LSAMP LTBP1 LTBP2 LUM MAMDC2 MAP1B MAP3K20 MCAM MCC MEDAG MEIS1 MFAP4 MFAP5 MGP MICU3 MID2 MKX MN1 MORN5 MOXD1 MPDZ MPPED2 MRGPRF MSRB3 MXRA7 MXRA8 MYH11 MYL9 MYLK MYOC MYOCD MYOM1 MYOT NAP1L2 NAP1L3 NBEA NDN NEGR1 NEXN NIBAN1 NIPSNAP3B NKX3-2 NOG NPTX1 NR2F1 NR2F2 NREP NRK NRXN3 NUAK1 NUDT11 OGN OLFML1 OLFML3 OMD PABPC4L PALLD PAM PARVA PBX3 PCDH9 PCOLCE PDE1A PDE2A PDE3A PDGFC PDGFRB PDGFRL PDLIM3 PDZRN3 PDZRN4 PEAR1 PEG3 PENK PGM5 PHLDA3 PIP4P2 PKD2 PKIA PKIG PLAC9 PLN PLP1 PLPPR4 PLSCR4 PNMA8A POPDC1 POPDC2 PPP1R14A PPP1R1A PPP1R3C PRELP PRICKLE1 PRICKLE2 PRIMA1 PRKD1 PRKG1 PRSS23 PRUNE2 PTBP2 PTGFR PTGIS PTHLH PTN PTPRM RAB23 RAB9B RAMP1 RASL12 RASSF3 RBM24 RBMS3 RBPMS2 RCAN2 RELN RERG RERGL RGMA RGMB RGS4 RGS7BP RHOJ RILPL1 RNF150 RNF217 ROR2 RPS4Y1 RRAD RSPO3 RUNX1T1 RYR2 S1PR3 SBSPON SCARA3 SCG2 SCN4B SCRG1 SCUBE2 SDC2 SELENOM SEMA3G SERPINF1 SFRP1 SFRP2 SFRP4 SGCD SGIP1 SH3BGR SHISA3 SHISAL1 SIX2 SLC16A4 SLC24A3 SLIT2 SLMAP SMAD9 SMOC2 SMPX SMTN SOD3 SORBS1 SOX17 SPARC SPARCL1 SPOCK1 SPON1 SRPX SSBP2 SSPN ST6GALNAC5 STK38L STMN2 STON1 SUGCT SVIL SYNC SYNDIG1 SYNM SYNPO2 TAC1 TAC3 TACR2 TAFA5 TAGLN TCEAL1 TCEAL2 TCEAL7 TCF4 TENT5B TGFB1I1 TGFBR3 THBS2 THBS4 THSD7A THSD7B THY1 TIMP2 TIMP3 TMEM119 TMEM178A TMEM35A TMEM47 TMOD1 TMTC1 TNC TNN TNS1 TPM1 TRIL TRIM6 TRPC1 TSHZ2 TSHZ3 TSLP TSPAN2 TTC28 TTLL7 TUBA1A TUBB6 TYRP1 UBE2QL1 USP9Y UTY VCAN VGLL3 VIP WNT2B ZBTB16 ZCCHC24 ZFPM2 ZFY ZNF25 ZNF423 ZNF521
Column: jcav11p3041s1.xlsx-Sheet1-Gene_Name
Caption: Supplementary table 1  Click here for additional data file

Paper: PMC7086253
